Paper: PMC8993664
Gene lists read by software from the paper's tables and supplementary files (Rummagene). Names were converted to human gene symbols, whatever the organism studied; row order is not kept.

Column: JCLA-36-e24315.nxml--Characteristics
Caption: relationship between STAT family members and the clinical characteristics of UCEC using Excel. STAT1, STAT**2**  Univariate and multifactor regression analyses of STAT family in UCECHazard ratio (95% CI)STAT1LowHighSTAT2STAT3STAT4STAT5ASTAT5BSTAT6
Genes (7): STAT5A, STAT5B, STAT2, STAT4, STAT3, STAT6, STAT1
